Paper: PMC5784859 (part 3 of 4)
Source: Rummagene, which extracts columns of genes from supplementary tables. Genes are given as human symbols even where the study used another organism, and not in the table's order.

Column: NIHMS921103-supplement-supp_table1.xlsx-cd14-Unnamed_0
Caption: expressed genes (logFC > 2, FDR < 0.05) in at least one cell type (**Supplementary Table 1**)
Genes (2084): BAALC, ASRGL1, NSMF, MX2, EGR2, GLIPR2, CLEC4D, AHRR, FBXO3, RANGRF, MARCKSL1, NUCB1, CPED1, C1QA, ALKBH5, SCPEP1, DMXL1, RUMY1, ZNF511, MAP2K7, PPM1K, B4GALT5, CCL13, SETMAR, CD48, KCTD17, ENOSF1, TGIF2, LMAN2L, MTMR1, RPL10A, CKAP5, SHISAL2A, RNF138, ENPP2, TEPSIN, FYTTD1, OSBPL1A, CD9, CCNB1IP1, STOM, ULK1, C3AR1, CXCL6, GLI4, CENPB, KBTBD2, POLD2, CHD3, PTDSS1, GIGYF2, PRMT1, CD4, RAB8A, TOMM70, GART, USPL1, OAS1, GAPVD1, BMPR2, PATL1, IL1A, SEMA4A, SIDT2, CBR3, DYNLT1, FGD2, RACGAP1, BLOC1S3, PPM1M, CXCL10, KCTD14, THBS1, MRPL55, ZNF277, CLTB, POLR3F, TOR1B, APOBEC3F, MTSS1, MTIF2, NDUFAF7, COX11, PMFBP1, CCP110, GPX3, PXK, SLC25A6, VDR, MICU1, HSP90AA1, RFX1, USP28, ZNF318, MAX, MSRB1, RBM4B, MICB, GBP4, SP100, AXL, HTRA1, USP42, LYN, SMCHD1, NUDCD1, POLI, MCOLN1, OAS3, TRIM56, DDX56, TMEM63A, SHFL, PARK7, SHLD1, TUBB2A, CEBPB, PARP10, BMP2K, TESC, PI4K2B, SLC26A2, SIGLEC1, SLC33A1, ISG15, ZBED11, TNFRSF10A, SPP1, INHBA, ATP6V0E2, TRANK1, TMEM45B, PLAAT3, AIM2, CCDC69, PPP5C, DPAGT1, SLC38A6, DOCK2, DDB1, TXNRD2, BTN2A2, NRIP1, TMEM183A, GRK6, EXOSC4, PRPF31, H2BC11, PARP12, NFS1, IRF7, SIT1, GFUS, FAM111A, IFI27L1, FADS1, ESYT2, TFEC, PTGS2, MAP2K6, PARL, XAF1, IFI44L, PLEKHN1, SASH1, PCMTD1, UEVLD, TIPE1, HYAL2, MAZ, SLC44A2, RAB38, PDK4, RBCK1, CD47, LIMD1, KIF3B, SMPDL3A, IPCEF1, RGL4, ZC3H14, NTAN1, FAM241A, FCAR, GNG5, RNF19A, TCEAL9, RAB9A, XRN1, TRAM1, ITGB1, CA1, NAGK, FERMT3, PAX5, CGAS, GIMAP4, SLC49A4, CFD, PTRH1, LTA4H, SLC25A33, FOXJ2, RUBCNL, ADGRE1, ESYT1, PPP2R2A, NLN, STAP1, ANKRD42, ITGAM, IFI6, NIBAN1, SESN2, ARHGDIB, MCAT, KCNMA1, SIVA1, PON2, TFPI, STX1A, NEDD9, ZFYVE28, ATG10, IFI44, IDO1, IFI16, CD72, FCN1, ADAR, ATP1B1, CTSZ, OPTN, TEP1, KITLG, MXD1, TRIM21, RSPH9, SERPINB1, CASP8, DHRSX, TBC1D17, KLHL22, UBTD2, MOB1A, MAN2B1, DNAJC21, ERF, DOCK5, SLAMF7, NSMCE1, RIN3, CDK10, C1GALT1, PDPN, CASP1, RAB31, SNX15, GIMAP5, ZNF561, NUTF2, PARP9, IPO7, ACSL6, LY86, SUPV3L1, UBE4A, SMOX, PROC, TRIM26, IL18R1, PLA2G4A, TAFA2, HELB, MR1, ZBTB43, APPL1, NOTCH1, RBM43, TKT, ANKRD13D, LILRB1, CBLN3, PREB, NDST1, FPR1, SGCB, CYP27A1, NETO2, GAS2L3, CREM, UBE2F, IMPA1, NR4A3, HIP1, TGM2, DUS2, BLZF1, TGFBR2, NT5C3B, POMGNT2, WDR75, ATP5MC1, RAB33A, ABHD2, PARP15, MGA, CKLF, RAD51B, TRIM8, ARLN, CACNA2D4, CCL1, CEBPA, SREBF2, ELOVL7, AGK, HNRNPLL, TRIM58, MEI1, GLOD4, IFIT1, FZD2, MEFV, RTP4, PKN2, ZSWIM7, DAB2, PPIF, ZC3HAV1, ZMIZ1, PSD4, SERINC2, PSMG3, HSPA1B, EDN1, PARN, GALNT1, PDGFC, MLXIP, ATF3, LMNB2, TJP2, RSAD2, RHOBTB3, MT2A, TMEM216, HTRA2, IRF8, PLGRKT, TTLL4, DENND2D, SLC25A28, ECH1, SOCS1, PMP22, BCL2L13, SLC20A2, PINK1, KLHDC3, EIF2B4, TAP2, COA4, NF2, KLHL2, ITGB2, PRMT5, SELENOI, FIG4, FCGR3B, BMS1, RPS6KB2, C1QC, TTYH2, TMEM140, FLNB, PLEKHA2, KIAA1586, P2RX7, TMT1B, RASSF4, STAT1, UBA7, TNFRSF10B, ASCL2, WBP1L, L2HGDH, HELZ2, BBX, TNS1, SAT2, SLC11A1, SP140, NAAA, MYCL, DPP3, PSEN2, DENND6B, ECHDC3, NDUFAF2, NOA1, PPARD, RAB8B, NLRC4, INAFM2, CLEC2D, CR1L, MVB12B, HAMP, HLA-F, ARMCX1, BAK1, HIPK2, GOLGA4, CPA6, DOHH, SLC31A2, UPK3A, RNF19B, SELL, STK32C, PAQR8, ZNF331, TRMT1, RAD9A, NEK3, ATP23, NELFCD, AIFM1, ZNF37A, AIFM2, GADD45GIP1, CPEB2, BCL2L1, GRIN3A, PA2G4, BTN3A3, RHBDF2, VPS51, S100A13, NADK, ADORA2B, GGH, PTGER2, KLHDC7B, TLR4, EDARADD, NDUFA9, RASGEF1B, CERK, TNFSF10, MCM6, ATG2A, HSPA14, CARD16, RERE, MTNAP1, SSTR2, EEPD1, MSL3, PRAM1, CEP15, IGSF8, GADD45B, NAA16, PLAU, BLNK, F5, RAB39A, UQCC3, IVNS1ABP, DHRS3, SDS, SERPINE1, CDC42EP2, IRF5, GNB1L, TSC2, SLC27A3, PSAT1, TYK2, ERO1A, ATXN1, APOBEC3C, CXCL5, PRKACA, TFCP2, TACSTD2, MX1, CD38, XIAP, CDC42EP1, RNF213, GSTM3, ARAP2, EPHX1, CHRNB1, CD200, CCL8, VCPIP1, PTGER4, AQP9, HSH2D, MESD, FOLR2, MEF2A, MCTP1, PHF11, ETNK1, PNPLA2, QSOX1, GBP3, TSEN54, TIMM44, MCL1, DYSF, HACD4, SAMHD1, CCDC186, LRRCC1, ARL8A, TOR2A, RGS12, CHST15, RUMY4, SMYD2, HCST, EXT2, OSBPL9, THAP11, SIGLEC14, IFT74, SCML4, ZNF480, NCOA7, NUPR1, FOSL1, IL1RN, MCM7, FFAR2, ASL, IPO5, PLD4, SLC35E1, SEC24A, WDFY2, C4orf33, STX11, UQCC5, NCF1, GTPBP1, MS4A6A, GID4, CLEC4A, ABI2, TOP2B, C1GALT1C1, DNAJC30, CA6, GAS2L1, SMN1, WIPF1, MCEMP1, ELP3, LACTB, LPCAT3, DCLRE1B, H3C4, FARP2, SDSL, CXCL9, PRR5, GJB2, ATG3, IQGAP2, SDHAF1, DERL1, MN1, USP18, ABCC3, CXCL3, RBM11, TUBGCP2, CTDSP1, IFITM3, MAP3K2, NCLN, ARFIP2, XRCC1, GUCY1B1, HPD, IGFBP7, ANKH, FMR1, ELMO2, IL10RA, BLTP1, CXCL11, SEH1L, UBE2Z, PMM2, LPAR1, RPL17, ST14, TMEM106B, LAP3, ALKBH6, MAPK3, TMX2, SUN2, NAGPA, TESK1, MT1E, TUBA1A, MSR1, NFIC, MTMR4, DGAT2, ACOD1, KARS1, INKA1, ARRDC3, NDC80, RNF144A, INTS6L, KIF9, EIF4E, ZNF576, LMO2, DPYSL2, PRR16, NUBP2, NBN, CUL1, TRH, CSF1R, TIA1, TRIM69, GPRIN3, MYOF, KCNJ2, UBFD1, EXOC6, FOXN2, PCMT1, TMEM220, FAM43A, ZFHX3, TXN, GCH1, ZNF684, DCAF5, RALGAPA1, TNFSF18, SCARB2, TNFSF8, SSBP4, CD274, CDCP1, C3orf38, HESX1, ZNF593, DDX60, MAP3K20, TTC7B, DHX33, MTFP1, ADAM19, UBALD1, TNFSF14, TMEM70, SLC38A5, SIDT1, TMEM273, LINS1, CTNNBL1, PET117, ICOS, ARL5B, PARP14, GRAMD4, RAPGEF2, ACTR1B, SLC26A6, KAT7, PIGP, EDEM1, BLVRA, PTGFRN, RUFY4, XTBD1, MTM1, DNAJA1, PELI1, ACOX1, XPO6, FABP3, ACSL1, ELMOD2, YARS1, RALGAPB, CNPY2, ARL6IP4, TAX1BP3, NAE1, TPMT, RMI2, PHB2, XCL1, KAT6B, SLC18B1, ST3GAL5, LAMP3, COPRS, BLTP3A, UBD, LGALS9, DAPP1, POLD4, LILRB2, SSH2, TRIB2, NISCH, TMEM229B, SCAMP4, KCNK6, TMEM167A, TANC2, FARP1, RABGAP1L, SPEN, PITPNM1, FMNL3, N4BP1, SORT1, EIF2AK2, CTSS, IMPA2, TIFA, TMSB10, BATF3, ZNF846, NT5C, IL3RA, HACL1, ERICH1, BCL2A1, IFT46, STX17, DIPK1A, APH1B, LYPD3, TAF4B, CCSER2, NKAPL, TINF2, CRLS1, KCNJ15, TNFRSF21, CATSPERG, TRIM31, TBXAS1, USP25, TMEM106A, KANSL1L, PPP1R14B, FAM177A1, APOBEC3H, ARL6IP6, GALM, KPTN, SLC41A2, TGFBR1, ATP2B1, SSB, SLC30A5, CLEC2B, SIGLEC7, GPR155, FTSJ3, PUSL1, MS4A7, RPL6, LGALS3BP, EML3, RP2, TPST1, MATK, EIF3B, DDR1, TNFAIP8, TSC1, OPA3, PXDC1, SERPINF1, ATG9A, ARHGAP25, LGALS2, GTF2E2, ZNF780A, NAB2, CEP57L1, MYL12A, B3GNT2, RBMS2, GANC, SANBR, NT5C2, QPCT, CIAO3, LILRB4, FBXO48, PPARG, SRSF9, BCL2L14, PATL2, P2RY6, DEF8, FRY, TTC9, PNPT1, CMKLR1, ZDHHC7, NUB1, DENND1A, UBE3C, EXOC2, PNPLA6, IFIT2, MAP1S, SCRN3, IL19, APOE, LTC4S, TXNDC16, SPOUT1, AKR7A2, SRD5A1, IGFLR1, HINT3, BST2, ST6GALNAC4, RNF168, ITGA4, FGFRL1, FKBP5, SEPTIN4, PGAP1, DRAM1, DDX60L, ARHGEF7, APOBEC3B, ATPSCKMT, CLPP, ARID3A, GON7, TAGAP, VCAN, KANK1, EGLN1, RPS6KA5, RNASE2, DGLUCY, ST8SIA4, AKR1C3, NAALADL1, CFLAR, SOX4, MIIP, PAM, NOD1, SLC25A40, IL2RA, PCSK5, CCDC71L, DELE1, WDFY1, GIMAP8, INPP5A, GNL1, ENG, CCDC6, SLC25A5, CEP63, PLAA, CBR1, ARL8B, CASP3, MIDEAS, INSIG1, APOBEC3A, GLIPR1, SMAD7, JADE2, SLC25A11, UTRN, CD226, ATF5, NINJ1, ME1, CLEC12A, PPP3CC, PML, ID3, SH3BP4, NARS1, TIFAB, LAG3, ALOX5AP, ITM2B, IER3, APOBEC3G, BAD, TRABD2A, NACC1, ERBIN, KCTD9, BRAT1, HES4, CTSL, C2CD3, MPV17L2, ADK, GADD45G, IDO2, EVL, HNMT, ERCC1, SAC3D1, PRDX4, CLIC2, CYSTM1, H3-3B, AHI1, CCNYL1, VASP, RAPH1, CFAP119, CITED2, RAD54L2, CYB561D2, NID1, CATSPER1, DHX32, CD14, RIN2, USP10, CYTH1, ABITRAM, MGLL, TOMM40, MRPS12, RGS2, HDX, CNDP2, SYNE2, FES, ACOT9, FSCN1, LILRA6, C21orf91, CNPPD1, BTN3A1, CENPX, CKAP4, PLEK2, CST3, PSMA4, CYREN, USP15, ASPHD2, TGM1, PLPPR2, SLC17A5, NHSL3, UBP1, MEF2D, SMIM14, TMEM237, BMF, CLPB, CDC25B, EGR1, GNS, UBE2L6, TNFSF13B, N4BP2L1, MCOLN2, POLR2D, ITGB7, SLC35A5, SHMT2, RPTOR, YIF1A, NMD3, DVL1, CASP10, IL1R1, CCL20, JARID2, PARP11, PCTP, LRWD1, TLK2, BASP1, SAMD4A, SCAPER, APOC1, MAPK13, SLC22A16, ABCD1, JCHAIN, CD1D, KAT8, BMAL2, GMDS, MKKS, TMEM268, SPATA33, PRXL2C, HDGF, MOB3A, DTWD1, TREX1, DCK, MTOR, GCNT2, CAMK2D, RRAS, NDUFB9, DISC1, MTMR3, CXCL1, PLAUR, AFF1, AGPAT1, INPP4A, SLC25A39, IL24, CD40, VEGFA, ABHD6, SAMTOR, ZBED6, SNTB1, EXOC3L1, TWF2, TANK, TSPAN13, TMED3, CD69, TIMM13, TEC, PRRG4, SEC16A, IFNB1, IRF2, CASP7, NCEH1, IFI27, SNX16, DHX58, VPS13D, COLGALT1, SRI, EBNA1BP2, TRIM25, RCSD1, UVRAG, EXOSC9, RNASE1, DRC12, HRAS, UTP11, UBE2M, IFI35, WLS, ENO1, ABI1, KIR3DL2, CST6, IFNG, TRMT61B, ERAP2, NFE2L3, SIGLEC10, FRMD3, GBP7, MCCC1, MMP2, PMAIP1, ARHGEF11, NDUFS8, PAPSS2, PLEKHF2, CEBPD, KCNN4, ATOX1, DRAP1, CREBRF, DSTYK, ANKRD22, NELL2, GTPBP2, PCGF5, CHI3L2, EIF3A, CD93, WDR41, IL27, SEPTIN9, DGKD, FARS2, RIGI, GOLIM4, MFN1, SLC37A1, PTPA, CIZ1, KLHDC4, GPR171, AMOTL2, KIAA0930, SELENOO, GEM, CENPN, MED9, POLR1C, ZCCHC2, MS4A4A, NCOR2, VAV2, GLTP, BAZ1A, MAT2B, AHCY, ARAP3, DCUN1D5, ARMCX2, TMEM134, METTL22, FURIN, RHEBL1, DNAH17, TRMT2A, SLC16A10, CLDN23, ANTXR2, TBC1D1, NCBP3, LPCAT2, ETV7, BCS1L, GIMAP2, GPR82, BRIP1, PREX1, LGALS8, AMPD2, RTKN2, FHOD1, TASL, RBM7, BCCIP, MRPL32, DNAJC1, ATP6V1H, ANKFY1, RASGRP3, IGF2BP3, PPIP5K2, IL4I1, LNPEP, ATL3, YEATS2, CYTH4, GNA12, SEC24B, CYRIA, SNX6, PEAK1, AKAP7, OASL, NOL9, YPEL3, CSF2RA, SLC4A7, SNAI1, SMARCA4, TAF1B, GOLM1, KDM1B, SOWAHC, BRCA2, SLC15A4, OCEL1, PILRA, DYM, IDUA, ADPRM, SLC24A4, HEBP2, P2RY1, TAP1, HEY1, NUDT16L1, CD1C, HENMT1, GPBP1, PHLDB3, LRRC25, RAB4A, CD80, TYMP, AHSA1, EFTUD2, CCS, CMPK2, PXN, APOL2, FADS3, PTPRO, HNRNPA1, TCOF1, SCML1, SNX10, RAB3D, MCM3AP, SPRED1, CD79B, CEP170, FNIP2, ITGAL, AKT1S1, ZDHHC16, LRP1, RAB34, ICAM2, BATF2, GIMAP6, GPBAR1, RRAGC, NMI, CD151, MTHFD2, EIF3D, THBD, MAML3, PRKD2, LCP2, PIK3AP1, CUL4B, P4HA2, ST6GAL1, MID1IP1, HLA-C, SAT1, SDC2, MTFR1, NEK6, PSMA2, ZNF107, IFIH1, CERS6, HERC6, GPX7, ZNFX1, GPR68, OXCT1, TOM1L2, FBXO7, ZRSR2, PLBD1, DOCK8, SYVN1, EMP1, RUSC1, EPSTI1, CALCOCO2, CD83, POMZP3, LRRFIP2, STX6, PABIR3, FLVCR2, RUFY3, UNC93B1, GCA, MRPL17, EPHB1, TRPC4AP, ZNF790, DTYMK, ABTB2, LDAF1, AIDA, SERPING1, PID1, DAZAP1, LAGE3, H2BC5, RAB11FIP1, EMC2, CAMK1, KLRD1, SNX20, MRE11, RPL4, DOK3, INPP1, H2AZ1, C4orf36, DNAJB4, TK2, VAMP5, PGP, MYG1, REV3L, IFIT3, SP140L, PRPS2, NDUFV3, ARHGEF3, FBRSL1, FANCA, DECR1, SNAPC1, KDM6A, IGF2BP2, STK38L, INPPL1, HIRA, TMEM14B, PNP, TNFAIP2, NIBAN2, C1QB, RCN2, C9orf72, BCL9L, SKI, MYLIP, PIK3CB, TCERG1, AP1B1, CENPW, OGFR, TCAF1, GPD2, PLAC8, TRIM14, TIPIN, NRP2, EPHB2, DUSP28, METTL17, HCAR2, UBXN7, DOLK, SKIC3, KLF6, PRF1, ARHGAP17, LMO4, PDE4B, TOMM22, FKBP1B, VASH1, SNN, LPAR6, H2BC4, C17orf67, PRMT2IP, STK24, PCCB, QARS1, TENT5A, SERPINB9, SLC66A1, BOLA1, NECTIN2, SNRNP25, ZNG1B, IFT27, TMEM62, RPL23, TARBP1, MERTK, CTNND1, ACTA2, C2, CDKN2C, LDLR, FXYD6, GUF1, MOB1B, TNFRSF12A, ST6GALNAC6, GNA15, STAB1, SLC16A6, KCNAB2, P2RX4, RPL5, TADA2B, FAR2, SSH1, CCL7, IFT88, PAPSS1, STAT5A, ITGAV, KIAA0040, DAGLB, TRIM5, RBBP6, NEDD1, NUP214, RHBDD2, MARCHF1, GMPR, LRRC3, SCIMP, LOXL3, TNFAIP6, RCOR1, RPL7, TPSAB1, ANXA2R, PHF10, RBMX, HIVEP1, VSTM1, STX18, APOL6, EBP, METAP1, CD163, EFL1, ARL11, PLSCR1, CTSO, CPM, MAP1LC3A, CDA, LMNB1, TTL, ITGAE, ZNF124, NLRP12, ANXA4, DNAJB5, MAP3K13, HPSE, L3HYPDH, PLD2, CLIC4, H3-5, THUMPD3, TOR3A, TFG, BAG4, TMEM60, GNG5B, NT5C3A, JUP, SWT1, STAT3, BRPF3, TMEM14C, FBXO6, AGPAT3, LMTK1, IRF4, SPATS2L, WASHC2C, PHACTR4, CD86, RPAP3, HLA-A, EHD1, KDM1A, BCL7C, TCN2, CALM1, CXCL13, HDAC1, SLFN5, STAT2, PSTPIP1, SH3GLB1, CDK17, PIK3CG, RNF144B, ZNG1A, DLAT, MYCBP, ENTREP3, MCRIP2, ARHGAP27, EIF4EBP1, EPB41L3, ANO10, UBE2S, VPS26B, ELF1, CXXC5, TTC39B, FUT4, LANCL2, GRAMD2B, GBP2, NDRG3, RIMKLB, TMEM123, HAUS7, PANX1, CMC2, CXCL8, H2BC21, CXorf38, CD300LB, HAPLN3, RBMS1, SLC43A2, DNAJC15, RPGR, C1orf162, PLOD1, OSGEP, INTS1, ANKIB1, CFB, EPOR, CHRNE, CLDN15, IL1B, FAS, CCR7, TBC1D5, RABGGTA, ZNF354A, RGCC, CH25H, LDLRAP1, SURF6, CYP2S1, DNAAF1, ARRB1, ZNF264, FRAT2, CCNJ, VAV1, MRPS2, GM2A, ADPRS, NAA25, GBP1, POMP, NEXN, CDC73, RAB3GAP1, ENO3, MON2, DHRS9, S100A8, CDK5, SCLT1, RPL39L, SECTM1, TLR7, FGL2, HERPUD2, DEK, IFIT5, PLEK, ORAI3, CPEB3, AK4, TUBA4A, RUBCN, ZNF428, ZNF628, PLAAT4, PDE4A, EIF4E3, NAA10, S100A2, IL13RA1, RAI14, COX10, NAA20, ATP13A1, RNF114, CHORDC1, DLEU7, BCAT1, PKIB, TMEM205, ZNF836, SWSAP1, GSTK1, LETM1, LY6E, RRBP1, TBCD, FAM76B, MMP14, TRADD, CTSC, RXFP1, MLKL, DUSP5, DENND11, IFITM1, UBXN2B, SGPP1, ABHD8, GK5, GTF3C2, TMEM255A, PI4K2A, MYD88, PSMB8, TFDP1, TMTC3, PORCN, PARP8, AGRN, KAT2A, SAMSN1, P2RY11, SFI1, SLC1A5, CASTOR1, C1orf35, CLEC5A, ADPRH, RNASEL, MYCBP2, AOAH, CCDC50, CALCRL, CNTRL, TMEM184B, KCNE5, IL27RA, IL36G, LYPLAL1, PHTF2, SAP18, ENGASE, DENND1B, IKBIP, PLEKHO1, CSRNP1, AAMDC, TRIM36, LSS, ZNF366, TM6SF1, ITSN1, CCL2, FAM8A1, CIRSR, CCR5, SEPHS2, NACA2, GAPT, MED25, GZMA, NXT2, LYSMD2, HK2, ZGLP1, CDK2, SLC2A3, CD164, ZNG1E, SAMD9L, AP5B1, ADRB2, PRKCE, CRTAM, ATP13A3, PTPRA, TMEM107, NLK, IRF1, PRKX, RASSF2, PDCD1LG2, SRGAP1, IFTAP, MMP19, TRAFD1, RBP7, RIMOC1, OGFRL1, SNX3, ZNF580, UBAC1, ARHGAP22, BBC3, RPS6KA4, ZBTB32, NMB, CYB5R1, APOL1, ANXA1, PSME2, OAS2, TK1, HLA-E, MASTL, HEG1, IGFBP4, CAPN2, XCL2, CAPN15, MPPE1, POLM, IGSF6, MIA3, APOL3, SLAMF8, CASP5, RICTOR, XPA, GPR180, SREBF1, IL6, FAABTP, KIAA1958, TRIB1, SORL1, ILF3, TRIM22, SYNJ2BP, CORO1A, PAX8, REXO4, FAM114A1, GOLGA3, GBP5, TAPBP, PHACTR2, TRPV2, KIF23, SPN, MTHFD1L, JDP2, SMAD1, CDS2, ZDHHC18, IL15RA, EXO5, NCOA2, PRLR, PRR3, RPP25, RNF25, OSM, VRK1, EHD4, MTX1, TMEM126B, SNAI3, YWHAQ, TSLIG3C, ODF2L, THOC6, DNAJA4, PRKAB2, TENT4A, PDGFB, HCAR3, ZFYVE26, POM121, RTCB, RASGEF1A, TICAM1, GIMAP7, HPS5, ENDOD1, TOMM5, CNP, GPR160, MT1F, TMX1, ATXN7, ECHDC1, FBXL8, JAK2, IL36RN, NAPA, NT5DC2, FCRLB, PLXND1, A4GALT, ZBP1, TTC3, STK35, BARD1, GOT1, IFITM2, GPAT3, ARPIN, PHLDA1, YME1L1, A1BG, SGSM3, GPR141, INPP5D, NASP, TLE3, HDGFL3, MTCL2, ETV5, H2AC6, ALPK1, ENTPD5, COL7A1, ANKRD39, MNDA, ARRDC2, DDX18, MET, PDE7A, SH3GL1, SFT2D2, HAVCR2, NLRC5, KDM6B, RIPK2, WTAP, VMO1, SPART, WDR73, HSP90AB1, FEM1C, APEH, EVI5, ZFAND1, KAT2B, NECAP2, TDRD7, TRMT6, KMO, HAUS8, RDH14, C1orf21, MOB3C, PLXDC2, ZNRF2, CCRL2, ADAMDEC1, RUMY2, KCTD20, TRIM38, RBM14, GGT1, RFX2, SFXN5, DCBLD1, FCHO1, INPP5F, CCNA1, HBEGF, PARP4, CREG1, GAS6, RPAIN, DTX3L, UMPS, SCIN, HDGFL2, CYP19A1, ACTN1, RALB, RAB20, PRC1, ANKRD37, ZW10, HSD17B4, GLRX5, WRAP53, RABGGTB, BBS12, GLRX, RGL1, PSMF1, DIPK2A, PLAAT2, HERC5, PLK3, SP110, SGTB, HIVEP3, RIPK1, MTMR11, CCR2, MGST2, TRIB3, STOML1, PSMB9, TSR1, FOS, DUSP23, NDUFA10, SLC9A9, CHMP5, MIER1, HIVEP2, MDK, DEFB1, PMEPA1, WASL, FAM135A, GNB4, MIEF1, IRF2BPL, CKB, CALHM6, TRIP10, ACAP3, LDLRAD3, ARNT2, PIKFYVE, CNTLN, KIFC3, B4GALT1, TTC38, VSIG10L, SET, CASP4, UBE2D1, PPA1, SAMD9, BCL2L12, EIF4B, HEXD, ISG20, APOL4, CPAP, RFX5, SMYD4, G0S2, GLIS3, DDIT3, PROCR, GSDMD, RUNX2, MT1X, PANK2, SLC7A11, IRGQ, CKS1B, KPNB1, CD101, PIGB, ID2, SIGLEC9, KIF22, CACNA1A, MOV10, SPSB1, HSPB1, SEPTIN6, ORC4, PRPF3, LRP10, MRPS17, MRPL52, ATP5PB, ASB6, ZC3H12C, RANBP2, SHISA5, TTC39A, TAGLN, PRKDC, NHLRC3, USP11, CCL22, MSMO1, ATXN7L1, NRP1, PTGES2, MITF, OTOF, WARS1, SH3BP5, EXT1, FLYWCH2, SIRAL1, DROSHA, CD2AP, AGO1, DNAJC10, MAN1A1, PDK3, ATP10A, DPH5, TCF4, RABL6, NUMB, PCBD1, TENT4B, SLC39A3, SLC25A24, MYO1C, TRIP6, ARHGAP18, TMCO4, CUEDC1, PKD2L1, ASGR1, PTP4A1, LILRA5, CLMN, DIAPH2, FCGR1A, SPTLC2, STIMATE, KIAA0319L, UBXN2A, GCNT1, RPS6KA1, TPST2, ELOVL3, RPS6KC1, SLC12A9, ZNF496, CHST12, TFDP2, CMTR1, HS3ST1, TMEM219, LPIN2, CAST, NUDT5, H4C8, PIM3, MMAA, TMEM259, HSPA1A, EIF3L, SNX2, TIMM21, PDGFRL, ABRAXAS1, CAVIN3, MAEA, PLCB1, ADA2, PTGS1, BRWD3, JAML, MOAP1, GUCY1A1, SLFN12, PLIN2, PF4, ZNHIT1, FGGY, CCR1, BAG1, OLIG2, FARSA, SRPRA, GTF2B, NMRAL1, MMP9, TMEM50A, NAIP, IL15, HBP1, GLB1L, NDUFAB1, PABPC4, GPR162, ARIH1, TNK2
